Source: Rummagene, which extracts columns of genes from supplementary tables. Genes are given as human symbols even where the study used another organism, and not in the table's order.

Genes (6): ABCB10 ABCB6 ABCG2 GAPDH SLC15A1 SLC25A37
Column: ijms-23-15370.nxml--Gene_Name
Caption: primers that were used in this study were designed using Primer 3 online software (**Table 2**)  Primers used in this studyPEPT1RABCB6ABCB10ABCG2MFRN1GAPDH

Paper: PMC9735942
